Source: Rummagene, which extracts columns of genes from supplementary tables. Genes are given as human symbols even where the study used another organism, and not in the table's order.

Genes (16): CARM1, JMJD4, KDM1A, KDM3A, KDM5B, KMT5A, KMT5B, KMT5C, PRDM9, PRMT3, PRMT5, PRMT8, SETD3, SMYD2, SMYD3, SUV39H2
Column: oncotarget-08-112797.nxml--PMT_PDMTs
Caption: silencing of the HLA class I and/or APM molecules. Hence, we examined whether the **1**  PMT/PDMTs that significantly negatively correlate (P < 0.05) with chemokines, HLA-class I or APM moleculesPMTsSMYD2SMYD3SUV39H2SUV420H1SUV420H2PRDM9SETD3SETD8CARM1PRMT3PRMT5PRMT8PDMTsKDM1AKDM3AKDM5BJMJD4

Paper: PMC5762551
